Paper: PMC7596184
Gene lists read by software from the paper's tables and supplementary files (Rummagene). Names were converted to human gene symbols, whatever the organism studied; row order is not kept.

Column: fimmu-11-593289.nxml--Involved_gene
Caption: by the innate system, as well as abnormalities in IL-17-mediated pathways can induce CMC (**Table 1**)  Reported genes associated with chronic mucocutaneous candidiasisAIREIL17F IL17RC IL17RASTAT1STAT3DOCK8TYK2ZNF341PGM3CARD11RORCACT1MAPK8IL12IL12BIL12RB1CARD9CLEC7A
Genes (15): AIRE CARD11 CARD9 CLEC7A DOCK8 IL12B IL12RB1 MAPK8 PGM3 RORC STAT1 STAT3 TRAF3IP2 TYK2 ZNF341
